Gene lists read by software from the paper's tables and supplementary files (Rummagene). Names were converted to human gene symbols, whatever the organism studied; row order is not kept.

Genes (13): AXL, NPTX2, VCAN, RGS5, CA9, CCDC146, MT3, PHLDA1, RNASET2, CAV1, IFI44L, CD70, BIRC3
Column: 41065_2025_Article_563.nxml-Table_1-Gene

Paper: PMC12487111
